Paper: PMC6861271
Gene lists read by software from the paper's tables and supplementary files (Rummagene). Names were converted to human gene symbols, whatever the organism studied; row order is not kept.

Column: 41598_2019_Article_53529.nxml--Gene
Caption: (ILMN_1690096) is located within a coding area that corresponds to the N-terminal region of DARPP-**3**  Genes associated with two or more PPP1R1B probes in the METABRIC dataset identified by artificial neural network analysis. Those highlighted in bold were associated with expression of all three PPP1R1B probesNEDD9OATOBP2BORM2PAQR6PDE4BPNMTPPP1R1APROM1PVRL4RGMARNF183S100A1S100A13SASH1SCGB2A2SLC22A15SLC25A18SLC5A1SOX9SPINK8SPRY1ST6GAL1STAC2TFAP2BTRPV6TSPAN6TTLL4UBE2E3VTCN1
Genes (29): AFF3, AMDHD1, ATP13A5, CDC42, CEACAM1, CITED4, CPA4, CRABP1, CYP4Z1, DCD, DKK1, ENPP3, FAIM2, FOLR1, GGT6, GPER1, GRAMD2A, GRB7, HOXA5, HSD17B2, HSH2D, ICAM1, IGSF9, KRT7, LRRC75B, MAOB, MAST4, MPZL2, RETREG1

Column: 41598_2019_Article_53529.nxml--Gene_1
Genes (30): NECTIN4, NEDD9, OAT, OBP2B, ORM2, PAQR6, PDE4B, PNMT, PPP1R1A, PROM1, RGMA, RNF183, S100A1, S100A13, SASH1, SCGB2A2, SLC22A15, SLC25A18, SLC5A1, SOX9, SPINK8, SPRY1, ST6GAL1, STAC2, TFAP2B, TRPV6, TSPAN6, TTLL4, UBE2E3, VTCN1
